Gene lists read by software from the paper's tables and supplementary files (Rummagene). Names were converted to human gene symbols, whatever the organism studied; row order is not kept.

Genes (881): ABCA1 ABCA13 ABCA2 ABCA3 ABCA5 ABCB6 ABCB9 ABCC10 ABCD1 ABCD4 ABHD6 ACAN ACE ACLY ACP2 ACP3 ACP4 ACP5 ACR ACTR10 ACTR2 ADA ADA2 ADAM8 ADORA2B ADRB2 AGA AGRN AHNAK AKR1B10 AKTIP ANK2 ANK3 ANKFY1 ANKRD27 ANPEP ANXA11 ANXA2 ANXA6 AP1B1 AP1G1 AP1M1 AP1M2 AP1S1 AP1S2 AP1S3 AP2A1 AP2A2 AP2B1 AP2M1 AP2S1 AP3B1 AP3B2 AP3D1 AP3M1 AP3M2 AP3S1 AP3S2 AP4B1 AP4E1 AP4M1 AP4S1 AP5B1 AP5M1 AP5S1 APOB ARG1 ARHGAP45 ARL8A ARL8B ARRB1 ARRDC3 ARSA ARSB ARSD ARSG ARSK ASAH1 ASS1 ATG14 ATG16L1 ATP10B ATP11A ATP11B ATP11C ATP13A2 ATP6AP1 ATP6AP2 ATP6V0A1 ATP6V0A2 ATP6V0A4 ATP6V0B ATP6V0C ATP6V0D1 ATP6V0D2 ATP6V0E1 ATP6V0E2 ATP6V1A ATP6V1B2 ATP6V1C1 ATP6V1C2 ATP6V1D ATP6V1E1 ATP6V1F ATP6V1G1 ATP6V1H ATP8A1 ATRAID AZU1 B4GALT1 BACE1 BBC3 BCAN BCL10 BECN1 BECN2 BGN BIN1 BLOC1S1 BLOC1S2 BLOC1S3 BLOC1S4 BLOC1S5 BLOC1S6 BORCS5 BORCS6 BORCS7 BORCS8 BPI BRI3 BST2 BTK C3 C3AR1 C6orf120 C9orf72 CACNG2 CACNG3 CACNG4 CACNG5 CACNG7 CACNG8 CALCRL CALR CAP1 CAPN1 CAPN2 CAT CBL CBLIF CCDC91 CCT2 CCT8 CCZ1 CCZ1B CD164 CD1B CD1C CD1D CD1E CD34 CD63 CD68 CD74 CD81 CDC50A CDIP1 CDX2 CEACAM6 CEACAM8 CFTR CHGA CHID1 CHIT1 CHMP1A CHMP1B CHMP2A CHMP2B CHMP3 CHMP4A CHMP4B CHMP4C CHMP5 CHMP6 CHMP7 CKAP4 CLCN3 CLCN4 CLCN5 CLCN6 CLCN7 CLEC16A CLN3 CLN5 CLN6 CLN8 CLNK CLTA CLTB CLTC CLTCL1 CLU CLVS1 CLVS2 CMTM6 COL6A1 CORO1A CP CPLX2 CPNE1 CPNE3 CPPED1 CPQ CREG1 CRHBP CRYAB CRYBA1 CSF3 CSF3R CSPG4 CSPG5 CST7 CTBS CTNS CTSA CTSB CTSC CTSD CTSE CTSF CTSG CTSH CTSK CTSL CTSO CTSS CTSV CTSW CTSZ CUBN CXCR2 CXCR4 CYB561 CYB561A3 CYB5R3 CYBRD1 CYLC1 DAB2 DAGLB DCN DDOST DEF8 DEFA1 DEFA3 DEFA4 DENND3 DEPDC5 DNAJC13 DNAJC3 DNAJC5 DNASE2 DNASE2B DOC2A DPP4 DPP7 DRAM1 DRAM2 DSN1 DTX3L DYNC1H1 DYNC1LI2 ECE1 EEF1A1 EEF1A2 EGF EHD3 ELANE ELAPOR1 ELAPOR2 ENPEP ENPP1 ENTPD4 EPDR1 EPG5 EVA1A FABP5 FAF2 FASLG FFAR4 FHIP1B FLCN FLOT1 FMOD FNBP1 FNIP1 FNIP2 FPR1 FRK FTH1 FTL FUCA1 FUCA2 FYCO1 GAA GABARAP GAK GALC GALNS GBA1 GC GCA GCC2 GDAP2 GDI2 GFAP GGA1 GGA2 GGA3 GGH GIMAP5 GLA GLB1 GLB1L GLB1L2 GLB1L3 GLIPR1 GLMP GM2A GNA11 GNAI1 GNAI3 GNAQ GNB1 GNB2 GNB4 GNLY GNPTAB GNPTG GNS GOPC GPC1 GPC2 GPC3 GPC4 GPC5 GPC6 GPLD1 GPR137 GPR137B GPR137C GPR143 GPR15LG GPRASP1 GRIN2B GRN GRP GUSB GYG1 GZMB GZMH HAP1 HAS2 HCK HDAC6 HEBP2 HEXA HEXB HFE HGS HGSNAT HLA-DMA HLA-DMB HLA-DOA HLA-DOB HLA-DPA1 HLA-DPB1 HLA-DQA1 HLA-DQA2 HLA-DQB1 HLA-DQB2 HLA-DRA HLA-DRB1 HLA-DRB3 HLA-DRB4 HLA-DRB5 HLA-F HMGXB4 HOOK1 HOOK2 HOOK3 HPS1 HPS4 HPS6 HPSE HRG HRNR HSP90AA1 HSP90AB1 HSPA8 HSPG2 HYAL1 HYAL2 HYAL3 IDS IDUA IFI30 IFITM1 IFITM2 IFITM3 IFNAR1 IGF2R IL1B IL4I1 IMPDH1 INSR IRAG2 IST1 ITFG2 ITM2C KCNE1 KCNE2 KCNQ1 KERA KICS2 KIF13A KIF5B KIT KLC2 KLHL22 KNL1 KPTN KXD1 LAMP1 LAMP2 LAMP3 LAMP5 LAMTOR1 LAMTOR2 LAMTOR3 LAMTOR4 LAMTOR5 LAPTM4A LAPTM4B LAPTM5 LARS1 LAT LAT2 LDLR LGMN LHCGR LIPA LITAF LITAFD LMBRD1 LNPEP LPCAT1 LRBA LRP1 LRP2 LRRC8A LRRC8E LRRK2 LUM LYN LYST LYZ M6PR MAGT1 MAN2B1 MAN2B2 MANBA MAP1LC3A MAP6 MAPK1 MARCHF1 MARCHF2 MARCHF3 MARCHF8 MARCHF9 MBTPS1 MCOLN1 MCOLN3 MEAK7 MFSD1 MFSD12 MFSD8 MGRN1 MGST1 MILR1 MIOS MLC1 MMD MNDA MPO MPZ MREG MRGPRX2 MT3 MTM1 MTOR MVB12A MYH9 MYL11 MYO5A MYO6 MYO7A NAAA NAGA NAGLU NAGPA NAPG NAPRT NAPSA NBR1 NCAN NCF1 NCF2 NCF4 NCOA4 NCSTN NDEL1 NDUFC2 NEDD4 NEU1 NEU3 NEU4 NFAM1 NHLRC3 NKG7 NPC1 NPC2 NPRL2 NPRL3 NR4A3 NSF NSG1 NSG2 OCA2 OCIAD1 OCIAD2 OCLN OCRL OGN OMD ORM2 OSTM1 P2RX4 P2RX7 PA2G4 PADI2 PAX2 PCDHGA3 PCSK9 PCYOX1 PDE1C PDGFRB PGAP6 PI4K2A PI4KB PIGR PIK3C3 PIK3CD PIK3CG PIK3R4 PIKFYVE PINK1 PIP4K2A PIP4K2B PIP4P1 PIP4P2 PLA2G10 PLA2G15 PLA2G3 PLA2G4E PLA2G5 PLAAT1 PLAAT3 PLAC8 PLBD1 PLBD2 PLD1 PLD3 PLEKHF1 PLEKHF2 PLEKHM1 PLEKHM2 POFUT3 PON2 PPT1 PPT2 PRCP PRDX6 PRELP PRF1 PRKCD PRKN PRSS16 PRSS2 PRSS57 PRTN3 PSAP PSAPL1 PSEN1 PSEN2 PSMD1 PTGDR PTGDS PTGES2 PYCARD PYGB RAB12 RAB14 RAB20 RAB27A RAB2A RAB34 RAB37 RAB38 RAB39A RAB3A RAB3D RAB44 RAB5C RAB7A RAB7B RAB9A RAB9B RABGEF1 RAMP2 RAMP3 RAP1B RASGRP1 RB1CC1 RBSN RDH14 RETN RHEB RHOB RILP RMC1 RNASE2 RNASE3 RNASE6 RNASEK RNASET2 RNF128 RNF13 RNF152 RNF157 RNF167 RNF183 RNF19B ROCK2 RPS6KC1 RPTOR RRAGA RRAGB RRAGC RRAGD RTN4 RUBCN RUBCNL S100A13 S100A7 SCARB1 SCARB2 SCN11A SCYL2 SDC1 SDC2 SDC3 SDC4 SDCBP SEC13 SEH1L SERPINA3 SERPINB1 SERPINB13 SERPINB3 SFTPB SFTPD SGSH SH3BP4 SHKBP1 SIAE SIDT1 SIDT2 SLC11A1 SLC11A2 SLC12A4 SLC15A3 SLC15A4 SLC17A1 SLC17A2 SLC17A3 SLC17A4 SLC17A5 SLC26A11 SLC29A3 SLC2A6 SLC2A8 SLC30A2 SLC30A3 SLC30A4 SLC35F6 SLC36A1 SLC38A7 SLC38A9 SLC39A14 SLC39A8 SLC3A2 SLC44A2 SLC45A2 SLC46A3 SLC48A1 SLC49A4 SLC66A1 SLC7A14 SLC7A5 SLCO4C1 SMPD1 SNAP23 SNAP29 SNAPIN SNCA SNX1 SNX14 SNX16 SNX2 SNX27 SNX6 SOD1 SORL1 SORT1 SPAAR SPACA3 SPACA7 SPAG9 SPG11 SPHK2 SPNS1 SPPL2A SPPL2B SPPL2C SQSTM1 SRC SRGN SRPX STARD3 STARD3NL STK11IP STOM STS STX3 STX7 STX8 STXBP2 SULT1C2 SUMF1 SURF4 SYK SYNGR1 SYT11 SYT7 SYTL4 SZT2 TAB2 TASL TCIRG1 TCN2 TECPR1 TFEB TGFBRAP1 TIAL1 TINAG TINAGL1 TLR3 TLR7 TLR8 TLR9 TM4SF5 TM6SF1 TM9SF1 TMBIM1 TMEM106B TMEM150C TMEM165 TMEM175 TMEM179B TMEM192 TMEM25 TMEM59 TMEM63A TMEM74 TMEM79 TMEM9 TMEM97 TMEM9B TNFAIP3 TOLLIP TOM1 TOM1L1 TPCN1 TPCN2 TPP1 TRAF3IP3 TRAK1 TRAPPC1 TREX1 TRIM17 TRIM23 TRIM29 TRIP10 TRPM2 TSC2 TSG101 TSLIG3A TSPAN1 TSPAN8 TTR TUBB TUBB4B TXNDC5 TYR UBA1 UBA52 UBXN6 UEVLD UNC13D UNC93B1 USE1 USP4 USP5 USP6 UVRAG VAMP4 VAMP7 VAMP8 VAPA VASN VAT1 VCAN VCP VIPAS39 VLDLR VMA12 VMA21 VMA22 VNN1 VPS11 VPS13A VPS13B VPS13C VPS16 VPS18 VPS26A VPS33A VPS33B VPS35 VPS36 VPS39 VPS41 VPS45 VPS4A VPS4B VPS53 VPS54 VTI1B WASHC5 WDR11 WDR24 WDR41 WDR45B WDR48 WDR59 WDR81 ZFYVE16 ZFYVE26 ZKSCAN3 ZNRF1 ZNRF2
Column: 12672_2025_3302_MOESM2_ESM.csv--Genename

Paper: PMC12317939
